Source: Rummagene, which extracts columns of genes from supplementary tables. Genes are given as human symbols even where the study used another organism, and not in the table's order.

Genes (8): MAP3K14, TRADD, TAB1, RELA, NFKBIA, MALT1, MAP3K7, TNFAIP3
Column: epi-7-1349.nxml--Gene; epi-7-1349.nxml--Pyromark_CpG_assay_target_name
Caption: involved in gene expression regulation and thus, interesting candidates for subsequent disease related studies (**Table 2**)  Table 2. Pyromark CpG Assay listMALT1MAP3K14MAP3K7MAP3K7IP1NFKBIARELATNFAIP3TRADD

Paper: PMC3528690
